Paper: PMC4932575
Source: Rummagene, which extracts columns of genes from supplementary tables. Genes are given as human symbols even where the study used another organism, and not in the table's order.

Column: ajas-29-8-1197.nxml--Symbol; ajas-29-8-1197.nxml--Gene_name
Caption: (23.3%), cell structure (13.3%), muscle development (10%), muscle contraction (10%), and cell motility (10%) (**Table 4**)  Reactome pathway related proteins in cows, steers and bulls among identified proteins between IMAT and OMATSteersCA3PGM1PYGMMDH1ALDOAGAPDHTPI1ENO3PGAM2PKM2TPM2ACTA1TPM1TPM3LDHBLDHA
Genes (16): PGAM2, ALDOA, ENO3, LDHA, GAPDH, TPM3, PGM1, MDH1, PYGM, CA3, TPM2, TPM1, TPI1, ACTA1, PKM, LDHB
